Paper: PMC13581812
Gene lists read by software from the paper's tables and supplementary files (Rummagene). Names were converted to human gene symbols, whatever the organism studied; row order is not kept.

Column: v1.xml-TABLE_1-m6A_regulator
Genes (15): ALKBH5, FTO, HNRNPA2B1, IGF2BP2, IGF2BP3, METTL14, METTL16, METTL3, SND1, TMT1B, WTAP, YTHDC1, YTHDC2, YTHDF1, YTHDF2
